Paper: PMC5555387
Source: Rummagene, which extracts columns of genes from supplementary tables. Genes are given as human symbols even where the study used another organism, and not in the table's order.

Column: v1.xml-Table_1-Closest_gene_s
Genes (10): ARHGAP26, ATP1B1, DHX38, GOSR2, LMOD1, PARP12, PCNX3, PECAM1, SCARB1, SERPINH1

Column: v1.xml-Table_2-Candidate_causal_gene_s
Genes (9): HP, LMOD1, PECAM1, PROCR, SCARB1, SERPINH1, TBXAS1, TNS1, TRIP4
